Source: Rummagene, which extracts columns of genes from supplementary tables. Genes are given as human symbols even where the study used another organism, and not in the table's order.

Genes (9): AMH, BRD2, ESR1, HSD11B1, PLOD1, PRL, TBXT, TCEA1, TG
Column: 12905_2024_Article_3405.nxml-Table_1-Variable

Paper: PMC11487766
